Paper: PMC12242371
Gene lists read by software from the paper's tables and supplementary files (Rummagene). Names were converted to human gene symbols, whatever the organism studied; row order is not kept.

Column: Supplementary_Data3.xlsx-Table_SIII-Table_SIII_Ferroptosis-related_genes_FRGs_obtained_from_FerrDb_and_GeneCards_relevance_score_3
Genes (437): MIB1, PARP14, MYC, MYCN, CAMKK2, HRAS, HDDC3, ADIPOQ, VDAC3, ALOX12B, MARCHF5, ACOT1, KMT2D, GPX4, TFAM, ATF4, ACADSB, TOR2A, GOT1, POM121L12, NFE2L2, PRDX1, NR5A2, HSPB1, CDKN2A, MAPKAP1, RARRES2, LPIN1, IREB2, AR, POR, CLTRN, AIFM2, FGF21, NFS1, TF, GABARAPL1, PRKAA2, GCLC, TFR2, PARP6, SOX2, RPL8, STK11, HCAR1, VDR, KDM4A, PPARA, FTH1, MMD, LIFR, EP300, YTHDF2, SELENOI, MAPK8, PHF21A, SNCA, ACVR1B, NR1D2, ENO3, PARP12, KEAP1, AQP5, SLC3A2, KLHDC3, TAFAZZIN, CREB3, SLC38A1, GLRX5, IFNA17, PARP15, AKT1S1, ACSL5, SLC39A7, HMOX1, LCE2C, AKR1C3, SIAH2, PRKAA1, OTUB1, PARP9, PDSS2, TRIM46, PPARD, IL1B, CDC25A, SOCS1, SQSTM1, GPAT4, KDM3B, SREBF2, IFNA6, NDRG1, YTHDC2, PLIN2, CAV1, RRM2, KRAS, TRIB2, ETV4, NOX5, TFRC, ELAVL1, IFNA21, PEX6, FADS2, TMSB4X, ATG3, TFAP2A, SIRT3, TUG1, VCP, SMG9, DHODH, PEDS1, PARP3, FXN, KDM5C, TXN, FURIN, GJA1, CYB5R1, SNX5, FAR1, CPEB1, ALOX15, PARP4, NRAS, PLXNB2, COPZ1, ECH1, ABHD12, CHAC1, JUN, RICTOR, DUOX1, NR4A1, CDO1, SENP1, CBS, GCH1, CGAS, INTS2, CD44, GALNT14, TP63, SESN2, YY1AP1, QSOX1, FBXW7, NEDD4, MT1G, CARS1, TRIM21, PARP8, ACSL4, FABP4, ULK1, IFNA2, PRR5, CISD1, TGFBR1, ATF2, SMAD7, ALOX5, TERT, ENPP2, CREB1, MAPK9, PDK4, PANX2, ATG16L1, FTL, MAP1LC3B, PTPN6, SRC, TIMM9, AEBP2, KIF20A, ELOVL5, IFNA1, PPP1R13L, OSBPL9, IDH2, BRD4, DDR2, FZD7, AKR1C1, TLR4, ADAMTS13, LONP1, SIRT2, CISD2, IDH1, HSPA5, IFNA7, MGST1, ZFP36, CFL1, CCDC6, TTPA, NCOA3, EPAS1, LCN2, SCD, PPARG, PIEZO1, DAZAP1, PRNP, FNDC5, SLC25A28, SIRT6, NOX4, USP7, ASAH2, CYGB, BRD3, DPP4, ADAM23, PCBP1, NOX3, GRIA3, MLST8, PARK7, MAP3K14, BRDT, CDKN1A, CHMP1A, TXNRD1, CIRBP, IFNA4, LGMN, PEX12, AGPAT3, SLC39A14, PARP11, MLLT1, TYRO3, ABCC5, ACSL3, MICU1, PROK2, IL6, SRSF9, RB1, MYB, NUPR1, WWTR1, ALOX12, BACH1, HSF1, ACSL1, GSK3B, SLC11A2, METTL14, MAPK3, FTMT, PLA2G6, IFNA8, NT5DC2, PTGS2, ALOX15B, CTSB, DPEP1, PARP2, USP35, PHKG2, GSTZ1, NCOA4, PTPN18, WIPI2, MTF1, SREBF1, USP11, FLT3, CDCA3, STEAP3, TRIM7, MAP1LC3A, SMPD1, MIOX, PANX1, ATL1, DLD, SP1, LPCAT3, EZH2, MTOR, ACSF2, TMBIM4, NQO1, BCAT2, CS, IFNA10, MIB2, ANO6, SIRT1, VDAC1, ATG5, PCBP2, VDAC2, EGLN2, AKR1C2, TP53, IDO1, MPC1, GDF15, SLC39A8, G6PD, HILPDA, BEX1, RELA, FH, IFNA14, SLC7A11, NEDD4L, ARF6, TNFAIP3, COX4I2, IFNA13, PARP16, PGRMC1, AMN, TRIM26, IFNA5, ATP5MC3, KDM5A, CD82, CDH1, GLS2, P4HB, YAP1, SAT1, CHMP5, FDFT1, NOS2, AQP8, LYRM1, MAPK1, TIMP1, GABARAPL2, PEX2, ATG7, DCAF7, PARP10, MAPK14, GSTM1, PARP1, KLF2, STAT3, ATG13, SOCS2, STING1, FANCD2, CYP4F8, MDM2, IFNG, PEX3, EGR1, PGD, FADS1, TSC1, PIR, MAP3K11, PIK3CA, MFN2, SCP2, MTCH1, WIPI1, MAP1LC3C, HELLS, BRD7, CYBB, AQP3, DNAJB6, DECR1, CP, PRDX6, MEF2C, AGPS, SUV39H1, NR1D1, SLC40A1, RBMS1, SNX4, SLC16A1, ACO1, MTDH, LIG3, TGFB1, PEBP1, ISCU, TBK1, EMC2, PTEN, RPTOR, PEX10, ABCC1, KDM6B, SLC1A5, DUOX2, CHMP6, CHP1, PAQR3, ATG4D, TMSB4Y, MUC1, CREB5, TMEM164, PROM2, IFNA16, HIF1A, ULK2, MDM4, ALOXE3, ATM, PRKCA, CISD3, PML, LAMP2, NOX1, ATF3, BECN1, BRD2, ZEB1, ALDH3A2, NF2, FOXO4, MS4A15, BMAL1, CA9, AHCY, BRPF1, BAP1, EGFR, HMGB1, BID

Column: Supplementary_Data4.xlsx-MCC-Unnamed_1
Genes (50): KIF20A, CD44, FTL, TLR4, ALOX15B, CDCA3, G6PD, SIAH2, GABARAPL2, TIMP1, ALOX5, CTSB, MAPK3, PGD, SLC7A11, SNCA, CBS, TGFBR1, CYBB, TXN, IDH1, LPIN1, STEAP3, FTH1, CAV1, IL1B, EPAS1, ATM, FLT3, ATG3, ALOX15, NEDD4L, SAT1, PTEN, SMAD7, FURIN, MUC1, MAP1LC3B, SOCS1, CDC25A, SLC40A1, NEDD4, MAPK14, RRM2, SLC25A28, ACSL4, PPARG, DPP4, RPTOR, LCN2

Column: Supplementary_Data4.xlsx-EPC-Unnamed_1
Genes (50): FURIN, PTEN, SMAD7, SLC40A1, MUC1, RRM2, CD82, ALOX15, STEAP3, SAT1, MAPK14, SOCS1, CBS, TLR4, NEDD4, CAV1, TXN, LPIN1, GDF15, SLC7A11, EPAS1, ACSL4, MAPK3, TIMP1, ATG3, FTH1, PPARG, ATM, FLT3, DPP4, MAP1LC3B, GABARAPL2, NEDD4L, SNCA, ALOX15B, IDH1, CDC25A, G6PD, ALOX5, CGAS, CD44, TGFBR1, RPTOR, LCN2, CTSB, SIAH2, IL1B, USP11, CYBB, FTL

Column: Supplementary_Data4.xlsx-DMNC-Unnamed_1
Genes (50): SNCA, SMAD7, TLR4, SIAH2, USP11, PPARG, SLC25A28, ALOX5, ALOX15B, ALOX12B, MAPK14, SAT1, CDCA3, LPIN1, PTEN, CAV1, PGD, STEAP3, SOCS1, TIMP1, CTSB, SLC40A1, KIF20A, IL1B, DPP4, EPAS1, NEDD4L, CDC25A, RPTOR, CYBB, CD82, MUC1, FTL, MAPK3, TGFBR1, FLT3, ATM, MAP1LC3B, FTH1, NEDD4, CD44, LCN2, SLC7A11, RRM2, ATG3, CFL1, GDF15, ACSL1, ALOX15, FURIN

Column: Supplementary_Data4.xlsx-MNC-Unnamed_1
Genes (50): CTSB, LCN2, IL1B, DPP4, PPARG, PGD, LPIN1, TGFBR1, CDC25A, MT1G, ATM, TXN, FTH1, GABARAPL2, MAPK14, KIF20A, SOCS1, TLR4, STEAP3, ALOX5, EPAS1, PTEN, FTL, SAT1, SNCA, ALOX15B, SLC39A8, MAPK3, G6PD, RRM2, RPTOR, FURIN, CYBB, SLC40A1, MUC1, IDH1, FLT3, SLC25A28, CD44, CAV1, NEDD4, ATG3, CBS, SMAD7, MAP1LC3B, NEDD4L, SLC7A11, TIMP1, ALOX15, ACSL4

Column: Supplementary_Data4.xlsx-Degree-Unnamed_1
Genes (50): STEAP3, MAP1LC3B, LPIN1, EPAS1, FTL, SOCS1, IL1B, SLC7A11, ATG3, CAV1, LCN2, IDH1, ACSL4, CBS, FLT3, ALOX15B, NEDD4L, CYBB, NEDD4, FURIN, PTEN, CTSB, SAT1, KIF20A, GABARAPL2, FTH1, MAPK14, MUC1, G6PD, CD44, TLR4, SLC25A28, POR, SLC40A1, ALOX15, RRM2, MAPK3, ALOX5, DPP4, CDC25A, SNCA, RPTOR, ATM, SIAH2, PPARG, TGFBR1, TIMP1, TXN, SMAD7, PGD

Column: Supplementary_Data5.xlsx-Table_SV-Table_SV_hub-FRDEGs_selected_by_the_LASSO_algorithm; Supplementary_Data6.xlsx-Table_SVI-Table_SVI_hub-FRDEGs_selected_by_the_random_forest_algorithm; Supplementary_Data7.xlsx-Table_SVII-Table_SVII_hub-FRDEGs_selected_by_the_SVM-RFE_algorithm
Genes (38): TXN, TIMP1, PRDX1, ALOX15B, ATM, TERT, DPP4, CTSB, TGFB1, CBS, HMOX1, IDO1, MAPK3, FTH1, FTL, ALOX5, STEAP3, SAT1, ATF3, FURIN, TFR2, MUC1, SOCS1, ALOX15, HSPB1, PPARG, LCN2, CDKN1A, FLT3, CGAS, NEDD4, SIAH2, AKR1C1, CDC25A, MAPK14, CAV1, TLR4, GDF15
